Paper: PMC11061135
Gene lists read by software from the paper's tables and supplementary files (Rummagene). Names were converted to human gene symbols, whatever the organism studied; row order is not kept.

Column: 41598_2024_60516_MOESM4_ESM.xlsx-S1-Gene
Genes (171): HLA-DQA2, ITGA5, TEK, SCIMP, LIMS2, CYYR1, SLCO2A1, CTSH, GIMAP4, NOTCH4, MMRN2, ARHGAP4, ERG, CPNE8, AQP1, LPAR6, HLA-DPA1, ARHGAP18, TCIM, ITGAX, STAB1, FCHSD2, CAVIN2, EGFL7, CLIC2, CDH5, CD34, CARD16, EHD4, NEDD9, PLSCR1, HLA-DQA1, ARRB1, IL18BP, CD40, RPS6KA2, GNAI2, GIMAP6, CD14, RNF122, GIMAP1, CYBB, HLA-DRB1, ICAM2, PODXL, SEC14L1, ADAMTS9, LGALS9, VASH1, S1PR1, VAMP5, LRRC8C, RAMP2, TCN2, DIPK2B, PTPRE, MAP3K8, SH3BP5, MFNG, NPDC1, HLA-DRB5, TGM2, ASAP1, LDB2, CD200, PTPRM, RPGR, ROBO4, CFI, PLXND1, PIK3R3, NOSTRIN, SH2D3C, C1orf54, PEA15, RASSF3, COTL1, HLA-DRA, AP1S2, VWF, POSTN, RHOJ, ECSCR, RASGRP3, SELE, FLI1, HEG1, FRY, ICAM1, ABCG1, LMCD1, PRCP, MCTP1, TNFRSF10D, PREX2, CIITA, DYSF, TSPAN4, MYCT1, SIGLEC14, EMCN, TIE1, TM6SF1, CLEC14A, NOL4L, FXYD5, RASSF2, IRF8, IL3RA, CALCRL, ARHGAP31, ZNF385D, ELMO1, DOCK4, KCTD12, PNP, CLDN5, GIMAP5, ACVRL1, RAPGEF1, ADCY4, RALGAPA2, HLA-DQB2, RNASE1, FLT1, CEPT1, CSF2RB, TNFRSF14, NOS3, JAM2, GIMAP7, GASK1B, CD93, ACKR1, SELP, ENPP2, SOCS3, GIMAP8, ADGRL4, ICA1, ADGRF5, CD83, NECTIN2, LDLRAD2, FGD2, YWHAH, GPSM3, HLA-DMB, HLA-DPB1, FMNL3, HLA-DMA, ABI3, CYRIA, PLVAP, RAMP3, HYAL2, STC1, ARHGAP29, ELK3, HLA-DQB1, PALMD, TMEM273, SHANK3, RAI14, TGFBR2, PECAM1, DOCK9, ST6GAL1, RASA4, FCGRT, PTPRB

Column: 41598_2024_60516_MOESM4_ESM.xlsx-S1-gene
Genes (210): EMCN, RAMP2, CARD16, NRP1, S1PR1, LPAR6, DIPK2B, LDB2, CEPT1, ARHGAP4, CD93, KCTD12, ITM2A, ACVRL1, HLA-DPB1, ETS2, PODXL, TSPAN4, SH3BP5, ARRB1, CYBB, VWF, SLCO2A1, HYAL2, NOTCH4, TCF4, NOS3, GASK1B, C1orf54, MGP, PTPRE, TMEM273, DOCK9, SIGLEC14, LRRC8C, ACKR1, RPGR, ESAM, MMRN2, NPDC1, JAM2, ENPP2, DOCK4, ICAM2, PALM2AKAP2, ITGB2, CSF2RB, THBD, COL15A1, AQP1, FCGRT, VAMP5, ZNF385D, IRF8, HLA-DQB2, RPS6KA2, ITGAX, GMFG, MYCT1, NEDD9, CD83, SELP, HEG1, INSR, CYYR1, PNP, STC1, NECTIN2, GPSM3, LIMS2, LAMA4, PEA15, SCIMP, SH2D3C, RASGRP3, GIMAP8, TCN2, CDH5, PTPRB, ARHGDIB, SELL, TSPAN7, VIM, LAPTM5, RAPGEF1, MEF2C, CD14, EHD4, RGCC, PMP22, CALCRL, IL3RA, SOCS3, FXYD5, TNFRSF10D, POSTN, CTSH, RNF144B, PTPRM, ABCG1, CD34, SRGN, TM6SF1, A2M, ABI3, CIITA, CD40, YWHAH, RASSF2, ADCY4, HLA-DRA, ADGRL4, FRY, CYRIA, HLA-DQB1, SPRY1, SHANK3, LDLRAD2, MFNG, TGM2, NOL4L, GNAI2, HLA-DRB5, SELE, GNG11, SLC2A3, SPARCL1, STAB1, HLA-DQA1, RALGAPA2, RNASE1, GIMAP4, IL18BP, AP1S2, HLA-DMA, RAI14, PIK3R3, ADAMTS9, HLA-DRB1, ARHGAP29, TCIM, ERG, TEK, RASA4, LGALS9, SEC14L1, IFITM2, VASH1, DYSF, GIMAP1, NOSTRIN, ROBO4, ECSCR, ADGRF5, DPYSL2, CPNE8, TGFBR2, PLXND1, SPARC, HLA-DQA2, HLA-DPA1, CD200, FLT1, CRIP2, TACC1, CD74, GIMAP5, LMCD1, RHOJ, EGFL7, TMEM204, PLSCR1, PALMD, HLA-DMB, ELMO1, ST6GAL1, PECAM1, ARHGAP18, RNF122, TNFRSF14, CAVIN2, PLVAP, FLI1, CLIC2, FCHSD2, DAB2, HCLS1, ICAM1, MCTP1, CFI, ITGA5, ELK3, ASAP1, FMNL3, MAP3K8, RASSF3, CLEC14A, INPP5D, CLDN5, RAMP3, GIMAP7, TIE1, ENG, PRCP, ARHGAP31, ICA1, FGD2, PREX2, GIMAP6, COTL1

Column: 41598_2024_60516_MOESM4_ESM.xlsx-S2-gene
Genes (131): JCHAIN, MUC5B, MAP4K1, RIBC2, PLA2G2D, VCAM1, CYP4X1, DHRS2, CD79B, PCP4, POU2AF1, GPR15, SPIB, SBK1, HLF, GLYATL2, KRT3, MEI1, GNG8, SACK1E, KRT4, CD27, SPRR3, IL34, FOXJ1, ADH1C, GZMM, FRZB, NTS, MUC21, SOX21, KRT13, IRX6, FMO3, TMSB15A, GSTA1, SLC60A1, KLRB1, ABCA3, CCR7, RNF212, SCGB2A1, CDKN2C, TFF3, DMRTA2, FAM3D, CYP4F12, ZNF683, KRT15, WNK2, IL17RB, NOTUM, MMP10, IRF4, OR2I1, MGAT3, AZGP1, NOS2, TMEM150C, SVIP, CYP4B1, NEFH, PLA2G2A, GABRP, BTNL9, ZG16B, PLAC8, HS3ST6, PPP1R1B, MAL, TMPRSS11B, SPOCK2, VSIG2, FOXA1, CD79A, CLDN10, IGLL5, CRABP1, CSF2, ARHGAP4, SLC22A1, ATP13A4, SKAP1, SYNGR3, TFF1, ATP13A5, TFPI2, PAX1, BRME1, DYNAP, TNFRSF17, IKZF3, MS4A1, SERPINE1, PKDCC, TCIM, TJP3, LGI3, CLGN, MSMB, CCL19, FAM3B, ZAP70, FUT6, VPREB3, SPANXB1, SERPINI1, CRISP3, TMPRSS2, CYP27A1, EYA2, TMPRSS11A, NPPC, YBX2, KRT36, PARM1, SYCP2, INHBA, MYB, FABP4, CLDN3, PCP4L1, CXCL17, C8G, ARNT2, EXOC3L4, BCL2, MAP7D2, MUC4, MZB1, KRT24
